Gene lists read by software from the paper's tables and supplementary files (Rummagene). Names were converted to human gene symbols, whatever the organism studied; row order is not kept.

Genes (7): LMO2, GCSAM, MME, BCL6, CD5, CR2, BCL2
Column: v1.xml-Table_1-Antibody

Genes (5): MME, BCL6, LMO2, BCL2, GCSAM
Column: v1.xml-Table_2-Marker

Paper: PMC2929284
